Paper: PMC7948478
Source: Rummagene, which extracts columns of genes from supplementary tables. Genes are given as human symbols even where the study used another organism, and not in the table's order.

Column: main.nxml--Gene
Caption: N38 and N74 glycans that are prevalent features of CD16a from primary NK cells (**Tables 2**)  RNA-Seq data for select glycan processing genes from three cell lines reporting the change in expression relative to primary human NK cellsB3GNT7B3GNT8B4GALT2B4GALT1FUT9FUT4FUT5FUT7MAN2A2MGAT4AMGAT5MGAT3MGAT5BMGAT1ST3GAL6ST6GAL1
Genes (16): MGAT5B, MGAT4A, MGAT5, FUT7, FUT5, B4GALT2, B3GNT8, MGAT1, FUT9, MGAT3, MAN2A2, ST6GAL1, ST3GAL6, B4GALT1, FUT4, B3GNT7
